Paper: PMC5891722
Gene lists read by software from the paper's tables and supplementary files (Rummagene). Names were converted to human gene symbols, whatever the organism studied; row order is not kept.

Column: v1.xml-Table_3-Unnamed_0
Genes (20): AKAP17A, HNRNPA0, HNRNPA1, HNRNPA2B1, HNRNPD, HNRNPH3, HNRNPK, HNRNPM, HNRNPUL2, IMP3, LSM14A, LSM2, PNISR, SF3B1, SRSF1, SRSF2, SRSF3, SRSF6, SRSF7, TRA2B
